Source: Rummagene, which extracts columns of genes from supplementary tables. Genes are given as human symbols even where the study used another organism, and not in the table's order.

Genes (16): AP3D1 ASIP CYP2C8 CYP2D6 CYP4B1 DCT GPR143 HERC2 HPS1 HPS3 HPS4 HPS5 HPS6 LYST MAOA MC1R
Column: v1.xml-TABLE_2-Gene

Genes (9): MC1R MLPH MYO18A MYO5A MYO7A OCA2 SLC24A5 SLC45A2 TYRP1
Column: v1.xml-TABLE_2-Gene_1

Paper: PMC3626268
